Gene lists read by software from the paper's tables and supplementary files (Rummagene). Names were converted to human gene symbols, whatever the organism studied; row order is not kept.

Genes (223): ABCA13 ABCA8 ADGRG4 ADGRV1 AFF2 AHCTF1 AHNAK AHNAK2 AK9 AKAP9 AKT1 ALMS1 ANK2 ANK3 ANKRD12 APOB ARID1A ARID1B ASH1L ASPM ASXL3 ATM ATP10B ATRX BAZ2B BIRC6 BLTP1 BRCA1 BRCA2 BRWD1 CACNA1A CACNA1E CACNA1F CBFB CDH1 CDH23 CENPE CEP350 CHD4 CHD6 CHD7 CMYA5 COL12A1 COL14A1 COL6A5 COL6A6 CPS1 CREBBP CSMD1 CSMD2 CSMD3 CUBN DCHS2 DMD DNAH1 DNAH10 DNAH11 DNAH12 DNAH17 DNAH2 DNAH3 DNAH5 DNAH6 DNAH7 DNAH8 DNAH9 DOCK11 DSP DST DYNC1H1 DYNC2H1 ERBB2 EYS F5 F8 FAT1 FAT2 FAT3 FAT4 FBN1 FCGBP FLG FLG2 FLNA FLNB FMN2 FOXA1 FRAS1 FREM1 FREM2 FRMPD4 GATA3 GON4L GRIN2A HERC1 HERC2 HIVEP1 HMCN1 HRNR HUWE1 HYDIN KIAA1210 KIF4A KMT2A KMT2C KMT2D LAMA1 LAMA2 LRP1 LRP1B LRP2 LRTM3 LYST MACF1 MAP1A MAP2 MAP2K4 MAP3K1 MDN1 MED12 MEGF8 MGA MROH2B MTOR MUC16 MUC17 MUC4 MUC5B MXRA5 MYCBP2 MYH8 MYH9 MYLK MYO10 MYO18B MYO7A NAV3 NBPF12 NCOA6 NCOR1 NEB NEXMIF NF1 NIPBL NOTCH2 OBSCN OTOGL PAPPA2 PCDH15 PCLO PCNT PCNX2 PDZD2 PEG3 PIK3CA PIK3R1 PIWIL1 PKD1L1 PKHD1 PKHD1L1 PREX2 PRKDC PRUNE2 PTEN PTPRD QSER1 RANBP2 RB1 RELN REV3L RNF213 RP1 RUNX1 RYR1 RYR2 RYR3 SACS SCN10A SCN2A SDK1 SETD2 SI SMG1 SPEN SPHKAP SPTA1 SRCAP SVEP1 SYNE1 SYNE2 TAF1 TAF1L TBX3 TCHH TENM1 TEX15 TG THSD7B TLN1 TMEM132D TP53 TPR TTN UBR4 UBR5 UNC13C USF3 USH2A USP34 USP9X UTRN VPS13B VPS13C VPS13D WDFY3 WDFY4 WDR87 XIRP2 YLPM1 ZAN ZDBF2 ZFHX4 ZNF292
Column: DataSheet_2.xlsx-S4-Supplementary_Table_4_Comparison_of_gene_mutation_frequency_across_subtypes
Caption: Click here for additional data file

Paper: PMC8829007
